Gene lists read by software from the paper's tables and supplementary files (Rummagene). Names were converted to human gene symbols, whatever the organism studied; row order is not kept.

Genes (6): MMP2, FAP, TGFB1, IL1B, MMP9, CXCL12
Column: NIHMS1672401-supplement-4.xlsx-Sheet2-Unnamed_1
Caption: gene for normalizing quantitative real-time RT-PCR data. The sequence of primers was shown in **Table S3**

Paper: PMC7957825
